Paper: PMC12789159
Gene lists read by software from the paper's tables and supplementary files (Rummagene). Names were converted to human gene symbols, whatever the organism studied; row order is not kept.

Column: 10238_2025_2003_MOESM2_ESM.xlsx-Table_S1-Unnamed_0; 10238_2025_2003_MOESM2_ESM.xlsx-Table_S1-gene
Genes (1439): A2M, AARD, AATF, ABCE1, ABI2, ACACA, ACBD3, ACSL3, ACTA2, ACTG1, ACTG2, ACTN1, ACTR2, ACTR3, ADAR, ADD1, ADH5, ADIRF, ADISSP, AFF3, AFF4, AGR2, AGRN, AHCYL1, AHNAK, AIMP1, AKAP13, AKAP9, AKR1A1, ALCAM, ALDOA, ALG3, ANAPC11, ANAPC5, ANKRD11, ANKRD12, ANKRD28, ANKRD30A, ANP32B, ANXA1, ANXA2, ANXA4, ANXA5, ANXA7, AP1M2, AP2S1, APH1A, APLP2, APOE, APP, APPL1, APRT, ARCN1, AREG, ARF3, ARF5, ARFGAP3, ARGLU1, ARHGAP29, ARID4B, ARID5B, ARL1, ARL2, ARL3, ARL4A, ARL6IP1, ARL6IP5, ARMC6, ARPC1B, ARPC2, ARPC3, ARPC5, ASAH1, ASH1L, ASPH, ATF3, ATOX1, ATP1A1, ATP1B1, ATP1B3, ATP2B1, ATP5F1C, ATP5F1E, ATP5IF1, ATP5MC1, ATP5MC2, ATP5MC3, ATP5ME, ATP5MF, ATP5MG, ATP5MJ, ATP5MK, ATP5PD, ATP5PF, ATP5PO, ATP6AP2, ATP6V1E1, ATP6V1G1, ATRX, ATXN7L3B, B2M, B4GALT1, BABAM1, BAX, BAZ1B, BAZ2B, BCAM, BCAP29, BCAS2, BCL2, BCL7C, BCLAF1, BEST1, BEX2, BEX3, BFAR, BGN, BHLHE40, BIRC6, BNIP3L, BOD1, BOLA3, BORCS7, BPTF, BRD7, BRI3, BRK1, BRWD1, BSG, BSPRY, BST2, BTF3, BTG1, BTG2, BZW1, BZW2, C11orf58, C15orf61, C18orf32, C19orf33, C19orf53, C8orf33, CA12, CACYBP, CALD1, CALM1, CALM2, CALM3, CALML5, CALR, CANX, CAPG, CAPN2, CAPS, CAPZA1, CAST, CAV1, CAVIN1, CBR1, CBR3, CBX3, CBY1, CCDC124, CCDC47, CCDC66, CCDC85B, CCDC91, CCN1, CCN2, CCND1, CCND3, CCNI, CCPG1, CD151, CD24, CD2AP, CD44, CD47, CD63, CD74, CD81, CD9, CDC40, CDC42, CDC42EP1, CDH1, CDK12, CDK16, CDK5RAP3, CDKN1A, CDKN1B, CDKN2A, CEBPD, CENPV, CEP350, CETN2, CFAP298, CFAP97, CFD, CFL1, CFLAR, CHCHD10, CHCHD2, CHD1, CHD2, CHD4, CHD9, CHID1, CHMP2A, CHMP4A, CHMP5, CIAO2A, CIB1, CIRBP, CISD3, CKB, CKMT1A, CKMT1B, CKS1B, CKS2, CLDN4, CLDN7, CLINT1, CLIP1, CLNS1A, CLPSL1, CLSTN1, CLTA, CLTC, CLU, CMSS1, CNBP, CNOT2, CNOT4, CNPY2, COL1A1, COL1A2, COL3A1, COL4A1, COL4A2, COL6A1, COL6A2, COMMD6, COMT, COPB1, COPE, COPS2, COPS6, COPS9, COX14, COX16, COX17, COX5A, COX5B, COX6A1, COX6B1, COX6C, COX7A2, COX7B, COX7C, COX8A, COXFA4, COXFA4L2, CPE, CRABP1, CRABP2, CRBN, CREB3L4, CREM, CRIP1, CRIP2, CRYAB, CSDE1, CSNK1A1, CSNK1D, CSNK2B, CSRP1, CST3, CST6, CSTB, CTHRC1, CTNNA1, CTSB, CTSD, CTSF, CTSS, CTSZ, CUTA, CWC25, CXCR4, CYB5A, CYB5R1, CYC1, CYCS, CYFIP1, DAAM1, DBI, DBNL, DCAF10, DCN, DCTPP1, DCXR, DDA1, DDAH2, DDIT4, DDT, DDX1, DDX17, DDX24, DDX39A, DDX3X, DDX42, DDX49, DDX5, DDX52, DDX6, DEGS2, DGCR6L, DMAC1, DMKN, DNAJA2, DNAJA4, DNAJB1, DNAJB14, DNAJC1, DNAJC2, DNAJC21, DNAJC3, DNAJC7, DNPH1, DPM3, DPP7, DPY30, DRAP1, DSP, DST, DUSP1, DUSP14, DYNC1I2, DYNC1LI2, DYNC2I1, DYNC2I2, DYNLRB1, DYNLT3, ECE2, ECM1, EEA1, EEF1A1, EEF1B2, EEF1G, EEF2, EFHD1, EFHD2, EFNA1, EGR1, EID1, EIF1AX, EIF1B, EIF2AK1, EIF2AK2, EIF2S2, EIF2S3, EIF3A, EIF3B, EIF3E, EIF3F, EIF3G, EIF3H, EIF3J, EIF3M, EIF4B, EIF4EBP1, EIF4G2, EIF4H, EIF5, EIF5A, EIF5B, EIPR1, ELF1, ELF2, ELF3, ELOB, ELOC, ELOF1, ELOVL1, EML4, ENAH, ENO1, ENY2, EPC1, EPRS1, ERBB2, ERGIC3, ERH, ERP29, ESD, ETFB, EVA1B, EVL, EXOSC4, EZR, FAHD2B, FAM107B, FAM114A1, FAM120AOS, FAM162A, FAM177A1, FAM204A, FAM3C, FAM89B, FARP1, FBLN1, FBP1, FBXL20, FBXO32, FBXO9, FCGRT, FDX1, FEZ2, FGFR1OP2, FIP1L1, FIS1, FKBP5, FKBP8, FLNA, FN1, FNBP1, FNBP4, FOS, FOSB, FOXO3, FTL, FUBP1, FUNDC2, FUS, FXYD3, FXYD5, G3BP2, GABARAP, GABARAPL2, GABPB1, GADD45A, GADD45B, GADD45G, GADD45GIP1, GAPDH, GATA3, GATAD1, GCC2, GCSH, GGCT, GGH, GGNBP2, GIGYF2, GINM1, GLG1, GLIPR2, GLT8D1, GLUL, GNAI2, GNAI3, GNB1, GNG11, GNG5, GNL3, GOLGA2, GOLGA4, GOLGB1, GOLM2, GOPC, GOSR1, GPBP1, GPM6B, GPNMB, GPR160, GPX1, GRB2, GRB7, GRHPR, GRN, GSDMD, GSN, GSPT1, GSTM3, GSTO1, GTF2H5, GTF2I, H1-0, H1-2, H2AC25, H2AC8, H2AJ, H2AZ1, H2BC5, H3-3B, H4C3, H4C8, HADHA, HADHB, HBP1, HDAC2, HEBP1, HECTD1, HERPUD1, HES1, HES6, HILPDA, HINT1, HINT2, HLA-A, HLA-B, HLA-C, HLA-DMA, HLA-DPA1, HLA-DPB1, HLA-DQB1, HLA-DRA, HLA-DRB1, HLA-E, HMGA1, HMGB1, HMGB3, HMGN1, HNRNPA0, HNRNPA2B1, HNRNPD, HNRNPDL, HNRNPF, HNRNPH1, HNRNPH3, HNRNPR, HNRNPU, HOOK3, HP1BP3, HSD17B10, HSP90AA1, HSPA1A, HSPA1B, HSPA5, HSPA6, HSPB1, HSPE1, HSPH1, HTRA1, HYAL2, ID3, IDH2, IDI1, IER2, IFI16, IFI27L2, IFI6, IFITM1, IFITM2, IFITM3, IFNAR1, IFNGR1, IFNGR2, IFT57, IGBP1, IGF1R, IGFBP2, IGFBP4, IGFBP7, IL6ST, ILF3, IMMT, IMPA2, IQGAP1, IRF1, IRF2BP2, IRX3, ISG15, ISG20, ISYNA1, ITM2B, IVD, JAK1, JMJD1C, JUN, JUNB, JUND, KATNBL1, KCNN4, KDELR1, KDSR, KGD4, KHDRBS1, KIF22, KIF5B, KLF2, KLF6, KLF9, KMT2A, KMT2C, KMT2E, KNOP1, KPNB1, KRAS, KRIT1, KRR1, KRT7, KRT8, KRTCAP2, KTN1, KXD1, LAGE3, LAMP1, LAMTOR1, LAMTOR2, LAPTM4A, LASP1, LDHB, LEPROT, LEPROTL1, LGALS1, LGALS3, LIMA1, LIMS1, LITAF, LMNA, LONP2, LPP, LRP10, LRPAP1, LRRC26, LRRFIP1, LSM10, LSM14A, LSM3, LSM4, LSM5, LSM7, LUC7L2, LUC7L3, LXN, M6PR, MACF1, MACROH2A1, MAGED2, MAL2, MAN1A2, MAP1B, MAP1LC3A, MAP1LC3B, MAP2K2, MAP4, MARCKS, MARCKSL1, MAT2A, MB, MBD4, MBTPS1, MCL1, MDFI, MDM4, MEA1, MEAF6, MED1, MED10, MED13L, MED30, MEF2A, MEF2C, MESP1, METAP2, METRN, METTL9, MFGE8, MGLL, MGMT, MGST1, MGST3, MIA3, MICOS10, MICOS13, MIDN, MIEN1, MIER1, MIF, MINDY2, MKRN1, MLEC, MLF1, MLPH, MORF4L1, MORF4L2, MPC2, MPHOSPH8, MPST, MRPL13, MRPL14, MRPL15, MRPL2, MRPL23, MRPL24, MRPL33, MRPL34, MRPL36, MRPL41, MRPL45, MRPL47, MRPL51, MRPL52, MRPL55, MRPL57, MRPS12, MRPS15, MRPS17, MRPS18A, MRPS21, MRPS30, MSN, MT-ATP6, MT-CO1, MT-CO2, MT-CO3, MT-CYB, MT-ND1, MT-ND3, MT-ND4, MT-ND4L, MT-ND5, MT-ND6, MT1E, MT1G, MT2A, MTA1, MTCH1, MTLN, MTPN, MUC1, MXD4, MYC, MYCBP2, MYDGF, MYL12B, MYL6, MYL9, MYLK, MYO10, MYO6, MYOF, MZT2A, MZT2B, N4BP2L2, NAA20, NAA38, NACA, NAE1, NAMPT, NANS, NAP1L4, NASP, NBEAL1, NBL1, NBN, NCOA4, NCOR1, NDFIP1, NDUFA1, NDUFA11, NDUFA13, NDUFA2, NDUFA3, NDUFA6, NDUFA7, NDUFAB1, NDUFAF3, NDUFAF8, NDUFB1, NDUFB11, NDUFB2, NDUFB3, NDUFB4, NDUFB6, NDUFB7, NDUFB9, NDUFC1, NDUFS5, NDUFS6, NDUFV3, NEDD8, NELFCD, NEMF, NENF, NFE2L2, NFIA, NFIB, NFIC, NFKBIA, NHP2, NICOL1, NIPBL, NKTR, NME1, NME2, NME3, NME4, NMT1, NNMT, NOP10, NOP16, NOP53, NOTCH3, NPDC1, NPM3, NR2C2AP, NR4A1, NSD1, NSD3, NSMCE4A, NSRP1, NT5C, NUB1, NUCB2, NUDC, NUDT2, NUDT3, NUDT5, NUFIP2, NUMA1, NUPR1, OARD1, OAZ2, OCIAD1, ODF2L, OGA, OPTN, ORMDL1, OS9, OSBPL1A, OSBPL8, OST4, OXR1, P4HB, PA2G4, PABPC1, PABPN1, PAIP1, PAK2, PALLD, PAWR, PCF11, PCGF2, PCM1, PCMT1, PCMTD1, PCNA, PDAP1, PDCD4, PDCD5, PDCD6IP, PDIA3, PDIA6, PEBP1, PEPD, PERP, PET100, PEX2, PFDN2, PFDN4, PFDN6, PFN1, PFN2, PGAP3, PGF, PGRMC2, PHAX, PHB1, PHF14, PHF20, PHF20L1, PHF3, PHLDA1, PHLDA2, PHPT1, PIK3R1, PIM3, PIN4, PIP4K2B, PJA2, PKIG, PKM, PKN2, PLAAT3, PLAAT4, PLD3, PLIN2, PLK2, PLOD1, PLPP2, PLTP, PMP22, PNISR, PNN, PNRC1, PNRC2, POLR2B, POLR2F, POLR2H, POLR2I, POLR2J3, POLR2K, POLR2L, POMP, PPDPF, PPFIA1, PPIA, PPIB, PPIC, PPIF, PPIG, PPIL4, PPP1CB, PPP1R10, PPP1R12A, PPP1R14A, PPP1R14B, PPP1R15A, PPP1R1B, PPP1R2, PPP1R35, PPP2R2A, PPP2R5C, PPP4C, PRCP, PRDX1, PRDX4, PRLR, PRMT1, PRMT2, PRP4K, PRPF38A, PRPF38B, PRPF40A, PRR13, PRRC2C, PRSS23, PRSS8, PRXL2A, PSAP, PSENEN, PSMA2, PSMA4, PSMB3, PSMB7, PSMB8, PSMB9, PSMC5, PSMC6, PSMD12, PSMD9, PTBP3, PTEN, PTGES3, PTMA, PTOV1, PTP4A2, PTPN1, PTPRA, PTTG1IP, PUM1, PURA, PYCARD, RAB10, RAB11FIP1, RAB14, RAB18, RAB2A, RAB5IF, RAB6A, RAB7A, RABEP1, RABGGTB, RAD50, RANBP1, RAP1A, RB1CC1, RBIS, RBM18, RBM25, RBM6, RBMS1, RBPJ, RBX1, REL, RERE, RESF1, REST, REX1BD, RFXANK, RGS10, RGS5, RHOA, RHOB, RNASET2, RNF115, RNF13, RNF181, RNF187, RNF213, RNH1, ROCK1, ROCK2, ROMO1, RPL10, RPL12, RPL13, RPL13A, RPL15, RPL17, RPL18A, RPL19, RPL21, RPL22, RPL22L1, RPL23, RPL23A, RPL24, RPL26, RPL26L1, RPL27, RPL27A, RPL28, RPL29, RPL30, RPL31, RPL32, RPL34, RPL35, RPL35A, RPL36, RPL36A, RPL36AL, RPL37, RPL37A, RPL38, RPL39, RPL4, RPL41, RPL5, RPL7, RPL7A, RPL7L1, RPL8, RPLP0, RPLP1, RPLP2, RPP21, RPS10, RPS11, RPS12, RPS15, RPS15A, RPS16, RPS17, RPS18, RPS19, RPS20, RPS21, RPS25, RPS27, RPS27L, RPS28, RPS29, RPS3A, RPS5, RPS6, RPS7, RPS8, RRBP1, RSBN1L, RSF1, RSRP1, RSU1, RTF2, RTL8A, RTN3, RTN4, RUVBL2, RYBP, S100A1, S100A10, S100A11, S100A13, S100A4, S100P, SARAF, SBDS, SCAF11, SCARB2, SCD, SCGB1D2, SCGB2A1, SCGB2A2, SCP2, SDC1, SDCBP, SEC11A, SEC11C, SEC22B, SEC31A, SEC61B, SEC61G, SEC62, SECISBP2, SELENBP1, SELENOK, SELENOM, SELENOP, SELENOS, SEMA3C, SENP6, SERBP1, SERF2, SERP1, SERPINA3, SERPINB1, SERPINB6, SERPING1, SERPINH1, SET, SF1, SF3B1, SF3B5, SF3B6, SFPQ, SFRP2, SFT2D1, SH3BGRL3, SH3BP5, SIGMAR1, SINHCAF, SKIC8, SKIL, SLC25A1, SLC25A3, SLC25A36, SLC25A39, SLC25A5, SLC25A6, SLC35B2, SLC38A1, SLC39A4, SLC39A6, SLC39A7, SLC3A2, SLC75A1, SLC7A2, SLIRP, SLTM, SMAP2, SMARCA5, SMARCC1, SMARCC2, SMC3, SMC4, SMC5, SMCHD1, SMIM22, SMIM26, SMIM30, SMS, SNRNP200, SNRNP25, SNRNP27, SNRPA1, SNRPB, SNRPB2, SNRPD1, SNRPD2, SNRPE, SNRPF, SNRPG, SNU13, SNX2, SNX5, SNX6, SNX9, SOCS3, SOCS7, SOX4, SP100, SPAG9, SPARCL1, SPATS2L, SPCS2, SPCS3, SPG21, SPHK1, SPINT1, SPOP, SPP1, SPPL2A, SPRY1, SPTAN1, SPTBN1, SPTSSA, SQLE, SREK1IP1, SRGN, SRI, SRM, SRP72, SRPRA, SRRM2, SRSF2, SRSF4, SRSF5, SRSF6, SRSF7, SSNA1, SSR4, ST13, STAG2, STARD10, STARD3, STAT1, STAT3, STK4, STOML2, STRAP, STT3B, STUB1, STX4, SUCO, SUGT1, SUMF2, SUMO2, SUZ12, SYNE2, SYNRG, SYPL1, SYTL2, TACC1, TACSTD2, TAF10, TAF15, TAF1D, TAF7, TAGLN2, TALDO1, TAPBP, TATDN1, TAX1BP3, TBC1D9, TBCA, TBCB, TBX3, TCEA1, TCEAL4, TCEAL8, TCEAL9, TCF25, TCF4, TCIM, TERF2IP, TFAP2A, TFF3, TGIF1, TGOLN2, THOC2, THOC7, THRAP3, THUMPD1, TIAL1, TIMM10, TIMM13, TIMM17A, TIMM44, TIMM8B, TIMP1, TIMP3, TJP1, TLK1, TLN1, TM4SF1, TM9SF3, TMA7, TMBIM6, TMCO1, TMED3, TMED4, TMEM106B, TMEM109, TMEM123, TMEM147, TMEM14C, TMEM165, TMEM205, TMEM256, TMEM258, TMEM259, TMEM59, TMEM87A, TMEM9, TMEM9B, TMF1, TMOD3, TMSB10, TMSB4X, TMX4, TNFRSF12A, TNFSF10, TNRC6B, TOB1, TOMM22, TOMM5, TOMM7, TOP1, TOP2B, TOPORS, TOR1AIP2, TOX4, TPD52L1, TPI1, TPM2, TPM3, TPM4, TPR, TPT1, TRA2A, TRA2B, TRAM1, TRAPPC3, TRIM28, TRIM44, TRIP11, TRMT10C, TRPS1, TSC22D1, TSC22D3, TSG101, TSPAN13, TSPAN4, TTC1, TTC3, TUBA1A, TUBB, TUBG1, TUBGCP2, TXN, TXNDC15, TXNDC17, TXNIP, TXNL1, TYMS, TYW3, TZMP1, UACA, UBA1, UBA2, UBA52, UBB, UBC, UBE2B, UBE2D2, UBE2D3, UBE2G2, UBE2H, UBE2L3, UBE2M, UBE2Q2, UBE2T, UBE3A, UBL5, UBN1, UBTF, UBXN1, UBXN4, UFC1, UFL1, UGCG, UPF3A, UQCC2, UQCC3, UQCC5, UQCR10, UQCR11, UQCRB, UQCRC1, UQCRH, UQCRQ, USP14, USP15, USP16, USP34, USP8, UTRN, UXT, VAMP5, VAMP8, VGLL4, VIM, VKORC1, VMP1, VPS13C, VPS28, VPS35, WAC, WASF2, WASHC3, WASL, WDR33, WEE1, WIPI2, WNK1, WSB1, XAB2, XPO1, XRCC5, XRN2, YBX3, YIPF5, YME1L1, YPEL3, YPEL5, YWHAB, YWHAQ, YY1, ZBTB38, ZDHHC12, ZFAND2A, ZFAND5, ZFAND6, ZFP36L1, ZFP36L2, ZKSCAN1, ZNF106, ZNF148, ZNF24, ZNF292, ZNF326, ZNF428, ZNF638, ZNF644, ZNF652, ZNHIT1

Column: 10238_2025_2003_MOESM2_ESM.xlsx-Table_S2-exposure
Genes (620): A2M, ACBD3, ACTA2, ACTG2, ACTN1, ADAR, ADH5, ADISSP, AFF3, AFF4, AHNAK, AKAP13, ALCAM, ALDOA, ANKRD12, ANKRD28, ANXA1, ANXA4, ANXA5, AP1M2, AP2S1, APLP2, APP, APRT, ARCN1, ARF3, ARF5, ARFGAP3, ARID5B, ARL2, ARL3, ARL4A, ARL6IP5, ARPC3, ARPC5, ASAH1, ASPH, ATF3, ATOX1, ATP1B1, ATP1B3, ATXN7L3B, B4GALT1, BABAM1, BAX, BAZ2B, BCAM, BCL2, BEST1, BHLHE40, BNIP3L, BOLA3, BORCS7, BRD7, BRI3, BRK1, BRWD1, BSG, BSPRY, BTF3, BTG1, BTG2, C15orf61, CALD1, CALM1, CALM2, CALM3, CALR, CAPG, CAPN2, CAPS, CAST, CBR1, CBR3, CCDC66, CCDC91, CCND1, CCND3, CCNI, CCPG1, CD151, CD44, CD47, CD63, CD74, CD81, CD9, CDC42, CDC42EP1, CDH1, CDK12, CDK5RAP3, CDKN1A, CDKN1B, CDKN2A, CEBPD, CENPV, CFAP97, CFD, CFLAR, CHCHD10, CHCHD2, CHD2, CHD4, CHMP4A, CIB1, CKB, CKS2, CLDN7, CLIP1, CLNS1A, CLU, CMSS1, COL4A1, COL6A1, COL6A2, COMT, COPB1, COPS6, COX14, CRBN, CRIP1, CRIP2, CSNK1D, CST3, CSTB, CTNNA1, CTSB, CTSD, CTSF, CTSS, CTSZ, CXCR4, CYB5A, CYB5R1, DAAM1, DBNL, DCXR, DDT, DDX17, DDX24, DDX5, DNAJA4, DNAJB1, DNAJC1, DNAJC21, DNPH1, DPM3, DSP, DST, DYNLRB1, EEF1A1, EEF2, EFHD2, EIF1B, EIF2AK1, EIF2AK2, EIF2S2, EIF3B, EIF3G, EIF3M, EIF4B, EIF5, ELF1, ELF2, ELF3, ELOF1, ELOVL1, EML4, ENO1, ERBB2, ESD, ETFB, EVL, EZR, FAHD2B, FAM107B, FAM120AOS, FAM177A1, FAM89B, FBP1, FBXO32, FBXO9, FCGRT, FDX1, FEZ2, FGFR1OP2, FIS1, FKBP8, FN1, FNBP1, FNBP4, FOS, FOSB, FXYD5, G3BP2, GABARAPL2, GADD45A, GADD45B, GCC2, GGCT, GINM1, GLIPR2, GLUL, GNAI3, GNG11, GNG5, GOLGB1, GOSR1, GPR160, GRHPR, GRN, GSDMD, GSN, GSPT1, GSTM3, GSTO1, HADHA, HBP1, HEBP1, HERPUD1, HES6, HLA-A, HLA-B, HLA-C, HLA-DMA, HLA-DPA1, HLA-DPB1, HLA-DQB1, HLA-DRA, HLA-DRB1, HLA-E, HMGN1, HNRNPH1, HP1BP3, HSP90AA1, HSPA1B, HSPA5, HSPA6, HSPH1, HTRA1, ID3, IDH2, IDI1, IER2, IFI16, IFI27L2, IFI6, IFITM1, IFITM2, IFITM3, IFNAR1, IFNGR1, IFNGR2, IFT57, IGF1R, IGFBP2, IGFBP4, IGFBP7, IL6ST, IMMT, IMPA2, IQGAP1, IRF1, IRF2BP2, IRX3, ISG15, ISG20, IVD, JMJD1C, JUN, JUNB, JUND, KATNBL1, KCNN4, KDSR, KIF5B, KLF6, KLF9, KNOP1, KRAS, KRIT1, KRT8, KXD1, LAMTOR1, LAMTOR2, LASP1, LEPROT, LEPROTL1, LGALS1, LGALS3, LIMA1, LIMS1, LITAF, LMNA, LONP2, LPP, LRP10, LRPAP1, LRRFIP1, LSM10, LSM4, LSM7, LXN, M6PR, MACF1, MAN1A2, MAP1B, MAP1LC3A, MARCKSL1, MAT2A, MBTPS1, MCL1, MEA1, MEAF6, MED10, MED30, MEF2A, MEF2C, MESP1, METAP2, MFGE8, MGLL, MGMT, MGST1, MGST3, MIEN1, MIER1, MIF, MKRN1, MLEC, MPC2, MPHOSPH8, MRPL2, MRPL34, MRPL52, MRPS15, MT1E, MT2A, MTCH1, MTPN, MUC1, MYC, MYL6, MYL9, MYLK, MYO10, MYO6, MYOF, N4BP2L2, NAA38, NAMPT, NAP1L4, NBL1, NBN, NDFIP1, NDUFA2, NDUFA3, NDUFA6, NDUFA7, NDUFAF3, NDUFB1, NDUFB2, NDUFS5, NDUFV3, NELFCD, NENF, NFE2L2, NFIA, NFIB, NFIC, NFKBIA, NKTR, NME1, NME3, NME4, NMT1, NOP10, NPDC1, NPM3, NT5C, NUB1, NUCB2, NUDT2, OAZ2, ODF2L, OPTN, OSBPL1A, OSBPL8, OST4, OXR1, PABPN1, PAK2, PALLD, PCM1, PCMT1, PDCD4, PDCD5, PDCD6IP, PDIA6, PEPD, PFN2, PGAP3, PHF14, PHF20L1, PHF3, PHLDA2, PHPT1, PIK3R1, PIM3, PJA2, PKN2, PLD3, PLIN2, PLOD1, PLTP, PMP22, PNRC2, POLR2L, PPDPF, PPFIA1, PPIF, PPP1CB, PPP1R14A, PPP1R15A, PPP4C, PRCP, PRDX1, PRMT2, PRSS23, PSAP, PSENEN, PSMA4, PSMB7, PSMB8, PSMB9, PSMC6, PTOV1, PTTG1IP, RAB10, RAB11FIP1, RAB14, RAB2A, RAB6A, RAB7A, RABEP1, RBM25, RBM6, RBPJ, RERE, RGS10, RHOB, RNASET2, RNF13, RNF187, RNH1, RPL12, RPL13, RPL13A, RPL17, RPL22L1, RPL28, RPL30, RPL32, RPL8, RPS10, RPS12, RPS15A, RPS18, RPS3A, RRBP1, RSU1, RTN4, RYBP, S100A10, S100A11, S100A13, S100P, SCARB2, SCD, SCP2, SECISBP2, SELENBP1, SEMA3C, SERF2, SERPINB1, SERPINB6, SERPING1, SF3B5, SFRP2, SFT2D1, SH3BGRL3, SH3BP5, SIGMAR1, SLC25A1, SLC25A3, SLC25A39, SLC35B2, SLC38A1, SLC3A2, SLC75A1, SMAP2, SMCHD1, SNRNP25, SNRNP27, SNRPB2, SNRPD2, SNX2, SNX6, SOX4, SP100, SPAG9, SPATS2L, SPG21, SPHK1, SPINT1, SPP1, SPPL2A, SPRY1, SPTBN1, SPTSSA, SQLE, SREK1IP1, SRGN, SRP72, STARD10, STAT1, STAT3, STOML2, STX4, SUGT1, SUMF2, SYNE2, SYTL2, TACC1, TACSTD2, TAF7, TAGLN2, TALDO1, TAX1BP3, TBC1D9, TCF25, TCF4, TFF3, TGIF1, TGOLN2, THUMPD1, TIAL1, TIMM10, TIMM44, TLK1, TLN1, TM4SF1, TMED3, TMEM109, TMEM123, TMEM147, TMEM14C, TMEM205, TMEM259, TMEM9, TMEM9B, TMF1, TMX4, TNFSF10, TOB1, TOMM22, TOMM7, TPM2, TPM4, TPR, TSC22D1, TSPAN13, TSPAN4, TTC3, TUBB, TUBGCP2, TXN, TXNDC15, TYW3, UACA, UBA52, UBB, UBC, UBE2B, UBE2G2, UBE2H, UBE2L3, UBE2Q2, UBN1, UGCG, UPF3A, USP15, USP16, UTRN, VAMP5, VAMP8, VGLL4, VIM, VMP1, VPS13C, VPS28, WAC, WASF2, WEE1, WIPI2, WSB1, XRN2, YBX3, YIPF5, YPEL3, YWHAQ, ZDHHC12, ZFAND2A, ZFAND5, ZFP36L1, ZKSCAN1, ZNF106, ZNF644, ZNHIT1

Column: 10238_2025_2003_MOESM2_ESM.xlsx-Table_S3-SPAG9
Genes (77): AKAP9, ANKRD12, ANP32B, ARL6IP1, ATP2B1, CACYBP, CD63, CDC42, CDH1, CHD2, CMSS1, COMT, COPS6, CTSF, CTSS, DAAM1, DBNL, DDIT4, DDX49, DGCR6L, DNAJC1, EIF2S2, EIF3F, ELF1, ELOF1, FAM114A1, GABARAPL2, GIGYF2, GNG5, HES1, HLA-C, HSPA1B, ISYNA1, KCNN4, KLF9, LDHB, LPP, LRP10, MAP1B, METTL9, MPC2, MRPS30, MT1E, MYLK, MYOF, PDIA3, PEBP1, PHF20, PJA2, PPP1R35, PPP2R5C, PSAP, RAP1A, RBPJ, RFXANK, RNF187, RPL17, RPL22L1, RPS12, S100A1, S100P, SEMA3C, SENP6, SMC5, SNRNP25, SPINT1, ST13, SUCO, TAF1D, THOC7, TMED3, TOMM7, TRIP11, UQCRQ, USP14, YBX3, ZBTB38
